Paper: PMC7140342
Source: Rummagene, which extracts columns of genes from supplementary tables. Genes are given as human symbols even where the study used another organism, and not in the table's order.

Column: 13567_2020_Article_776.nxml--Gene
Caption: RNA isolation was performed in accordance with previously developed procedures with some modifications [**2**]  Genes and primers used in the studyACTBReverseGAPDHZO-1GLP2OCLNTFF2CLDN15OGG1
Genes (8): ACTB CLDN15 GAPDH GCG OCLN OGG1 TFF2 TJP1
